Source: Rummagene, which extracts columns of genes from supplementary tables. Genes are given as human symbols even where the study used another organism, and not in the table's order.

Genes (9): TAC1 MRPL28 TIMP3 ESR1 NELL1 SST APC CDH1 MGMT
Column: v1.xml-Table_5-Gene

Paper: PMC2988654
